Source: Rummagene, which extracts columns of genes from supplementary tables. Genes are given as human symbols even where the study used another organism, and not in the table's order.

Genes (27): MT-CO2, STAT1, CCR5, CHRD, IL1B, LCP1, IL15, NOS2, IL6, CDKN1A, TNF, CCL2, NOD2, SOCS1, CXCL10, CDKN2A, CDH1, IL18, CXCL12, S100A9, S100A8, IFNG, MMP1, PAX6, BAX, NME2, VEGFA
Column: 13062_2024_491_MOESM1_ESM.docx-2-Genes

Genes (27): SKP1, SHC1, IL15, IL6, HSPB1, DNAH3, CPS1, DNAI1, FBN1, SPSB1, CDHR4, SPP1, TNF, C3AR1, PSMC3, IFNG, S100A9, ARMC3, IBSP, SPSB2, S100A8, RPS3, RSPO2, ICAM1, NME2, ODAD1, IL18
Column: 13062_2024_491_MOESM1_ESM.docx-4-Genes

Genes (17): CDH1, PRMT5, LCP1, CSF2, IRF1, S100A9, NME2, IL6, IFNG, CNTN2, NOX1, TNF, IL15, BMP2, SOCS1, S100A8, IL18
Column: 13062_2024_491_MOESM1_ESM.docx-5-Genes

Paper: PMC11191317
